Paper: PMC4783948
Source: Rummagene, which extracts columns of genes from supplementary tables. Genes are given as human symbols even where the study used another organism, and not in the table's order.

Column: ijms-17-00216.nxml--Protein
Caption: h (Figure 1) and calculated the TRV of each protein in the four networks (**Table 1**)  The 20 proteins with the highest TBI relevance values (TRVs) at four time points post-TBI (traumatic brain injury). AvgExp: average expression; Log2 FC: log2 fold change. This table was generated using the Matlab program developed by our team according to the algorithms described in Section 3.3 and Supplementary Materials4 hUBCHSP90AA1ITGA4SUMO1UBDELAVL1APPNEDD8PARK2EZH2CDKN1AACTBNFATC1NEDD4YWHABSUMO3NR4A1BRCA1PRKG2LMNA8 hMYCTRIM27RELAMDM2NXF1SRPK2ARHSPA1ACUL1PPARGTDP2BMI1NFKB124 hCDK2FN1EGFRRHOAHDAC5MAP3K1MSNBAG3STUB1LYNAPOA1ISG15MDFISHC1GRB272 hPIK3R2VCAM1CAV1TRAF2FBXO6TERF2HNRNPUGNB2L1SKILAURKA
Genes (58): ACTB, APOA1, APP, AR, AURKA, BAG3, BMI1, BRCA1, CAV1, CDK2, CDKN1A, CUL1, EGFR, ELAVL1, EZH2, FBXO6, FN1, GRB2, HDAC5, HNRNPU, HSP90AA1, HSPA1A, ISG15, ITGA4, LMNA, LYN, MAP3K1, MDFI, MDM2, MSN, MYC, NEDD4, NEDD8, NFATC1, NFKB1, NR4A1, NXF1, PIK3R2, PPARG, PRKG2, PRKN, RACK1, RELA, RHOA, SHC1, SKIL, SRPK2, STUB1, SUMO1, SUMO3, TDP2, TERF2, TRAF2, TRIM27, UBC, UBD, VCAM1, YWHAB
